Source: Rummagene, which extracts columns of genes from supplementary tables. Genes are given as human symbols even where the study used another organism, and not in the table's order.

Genes (71): ABCA7, ABCA9, ACADL, ACD, ACOX2, ACTB, ACTG2, ACVR1B, ADAM2, ADAM32, ADAMTS16, ADAMTSL2, ADCY10, ADGRB1, ADNP2, ADSS2, AEBP1, AFF2, AGBL4, AGPAT4, AHNAK, AICDA, AIFM3, ALG10B, ALOXE3, ANGPT1, ANGPT2, ANK1, ANKRD12, ANKRD17, ANKS4B, APC, APOBEC3D, APPBP2, ARAP2, ARHGAP10, ARHGAP44, ARHGEF15, ARHGEF40, ARHGEF5, ARID1A, ARID4B, ARID5B, ARNT2, ARRDC3, ASAP2, ASF1B, ASTN1, ASXL3, ATCAY, ATF7IP, ATM, ATRX, ATXN2, ATXN3L, AXDND1, AXIN1, B3GNT2, BAIAP3, BAP1, BBS1, BCOR, BCORL1, BEST3, BICD1, BOLL, BRCA1, BRD1, BRD3, CATSPERT, FLACC1
Column: NIHMS474972-supplement-1.pdf-3-Gene
Caption: we conducted extensive validation of nearly every candidate somatic mutation identified (2,751 variant calls) (**Supplementary Fig. 1**)

Genes (72): ACSM6, BNIP5, BTAF1, BTN3A2, BUB1B, C18orf63, C19orf44, C1orf141, C1orf50, C6orf62, C8orf33, CA1, CA14, CACNA1C, CACTIN, CADM2, CALCOCO1, CALM2, CAMK4, CAPN6, CASZ1, CBLN1, CCDC14, CCDC141, CCDC7, CD1D, CD22, CD226, CDC25B, CDON, CECR2, CELSR3, CEP120, CEP135, CEP97, CHD9, CHI3L1, CHPF2, CHRM1, CHRNA4, CHRNB1, CHRND, CHST5, CLCA2, CNDP2, CNTN6, CNTNAP5, COL15A1, COL6A6, COL7A1, CORO6, CPT1B, CREBBP, CRHR1, CRHR2, CSMD1, CSMD3, CTAG2, CTCF, CTNNB1, CTNND2, CTSL, CUL3, CUX1, ERICH3, FAM174C, GID8, MIDEAS, PRIMPOL, PRR35, TBC1D32, TSPOAP1
Column: NIHMS474972-supplement-1.pdf-4-BRI3
Caption: we conducted extensive validation of nearly every candidate somatic mutation identified (2,751 variant calls) (**Supplementary Fig. 1**)

Genes (73): CYP2C19, CYP3A43, DAGLB, DCAF12L2, DCLRE1A, DDX42, DDX60L, DEPDC5, DERL1, DHODH, DHX37, DHX9, DIPK2B, DIS3, DKK4, DNAH11, DNAH5, DNAH9, DNAJC12, DOCK11, DOCK8, DTX4, DUOX1, DYNC1LI1, DYSF, ECEL1, EDC4, EGF, EHF, EIF3B, EIF4G1, ELOVL3, ENC1, ENOX1, ENPEP, EP300, EPPK1, EPS8L1, ERAP2, ERBIN, ERCC2, ERGIC3, ERICH6B, ESRP1, ESYT3, EXOC6, FAM135A, FAM177A1, FAT3, FAT4, FBN1, FBN2, FBXO43, FBXW7, FCHO1, FCRL5, FGD6, FGF16, FGFR4, FGGY, FILIP1, FILIP1L, FKBP9, FLG, FMNL1, FNIP1, FOXK1, INSYN2A, RETREG2, RIPOR3, SLX9, UTP25, VEGFD
Column: NIHMS474972-supplement-1.pdf-5-CXorf30
Caption: we conducted extensive validation of nearly every candidate somatic mutation identified (2,751 variant calls) (**Supplementary Fig. 1**)

Genes (70): ADGRF3, ADGRG2, CMTR2, ELP1, FOXP2, FRAS1, FREM2, FSD1, FSIP2, FUT6, GABRA1, GABRA3, GABRB1, GBP5, GCK, GCN1, GEMIN5, GLB1L, GNAI2, GNB4, GPATCH4, GPATCH8, GPR119, GPR20, GRIA2, GRIN2B, GRM4, GSTM4, GTF3C1, GUCY1A2, H1-4, H2AC16, HARS1, HAUS7, HELT, HEPH, HERC1, HOGA1, HOXB3, HRAS, HRC, HSD17B13, HSD3B2, HSPG2, HTR6, ICAM4, IDH1, IGFBP2, IGSF9B, IL17A, IL17F, IL17RD, INO80D, INSRR, INTS2, INTS4, IQGAP2, IRAK1, IRF7, ITGA8, ITGB8, ITIH3, ITM2B, ITPRIPL2, JMJD1C, KCNH6, KCNJ10, KDM6A, KDM6B, MROH2B
Column: NIHMS474972-supplement-1.pdf-6-FOXO3
Caption: we conducted extensive validation of nearly every candidate somatic mutation identified (2,751 variant calls) (**Supplementary Fig. 1**)

Genes (73): ELAPOR2, KANSL1, KATNIP, KIF18A, KIF20B, KIF4B, KIR2DL4, KLF5, KLF8, KLHL12, KLHL26, KLHL31, KLHL4, KMT2C, KNTC1, KPNA5, KRT25, KRT35, KRT36, KRT4, KRTAP13-4, KRTAP21-1, KRTAP4-6, KRTAP5-1, L1CAM, LAMA3, LAP3, LARP4B, LHFPL4, LHX6, LILRA4, LIPJ, LIX1, LMLN, LMNB2, LOXHD1, LPAR4, LRP11, LRP1B, LRP2, LRRC23, LRRC3C, LRRC69, LRRC7, LRRTM1, LRWD1, LYPD4, MAGEC3, MAGI1, MAGI2, MAGT1, MAML3, MAN2C1, MAP2K2, MASTL, MBD5, MCM4, MED12, MEIS1, MGA, MGAT4A, MGAT4C, MORF4L1, MOV10L1, MPG, MPHOSPH9, MRPL45, MT1M, MTTP, MUC16, MUC4, MYB, OGA
Column: NIHMS474972-supplement-1.pdf-7-KHDRBS1
Caption: we conducted extensive validation of nearly every candidate somatic mutation identified (2,751 variant calls) (**Supplementary Fig. 1**)

Genes (70): KAT6A, MYBL1, MYCBP2, MYCN, MYH1, MYOM2, N4BP1, NAA16, NAB2, NAP1L3, NAPSA, NCAM2, NCAPG, NDUFS3, NFIB, NFIX, NLGN2, NLRC3, NLRP12, NOTCH1, NOTUM, NPC1, NR1H3, NRCAM, NSD1, NT5C3A, NTNG1, NUP50, NXPH4, OBSCN, OPN3, OPRK1, OPRM1, OR10A2, OR10H5, OR10J1, OR11H1, OR13C4, OR13D1, OR2W3, OR5D16, OR5L2, OR6K3, OR8B8, OSR1, OTP, OVOL1, PABPC3, PAPPA2, PAX2, PC, PCDH18, PCDHA2, PCDHB10, PCDHB11, PCDHGB4, PCDHGC3, PCF11, PDE3B, PDE8A, PDZD2, PGR, PHC2, PHF2, PHF20, PHOX2B, PIGO, PIK3CA, TENM2, TENM4
Column: NIHMS474972-supplement-1.pdf-8-MYB
Caption: we conducted extensive validation of nearly every candidate somatic mutation identified (2,751 variant calls) (**Supplementary Fig. 1**)

Genes (71): ARHGEF28, OBI1, PIK3CG, PKD1L1, PKD2, PKHD1, PLA2G2C, PLA2G6, PLCD1, PLCL1, PLCZ1, PLXNB1, POGK, POMGNT1, POU2F3, PPM1A, PRDM16, PRKCI, PRKD1, PRKD2, PRKDC, PRKG1, PSMB9, PTEN, PTPDC1, PTPRG, PTPRH, PTPRJ, PTPRK, PXDN, PXK, RAB3GAP2, RAB40B, RABGAP1, RALA, RANBP17, RAP1B, RASL11A, RB1, REC8, RGSL1, RIMBP2, RIN2, RIPPLY2, RIT1, RLF, RLIM, RNF111, RNF148, RNF32, RNF40, RNPEP, RORA, RP1L1, RSBN1, RSPH3, RUNX1, RYR2, RYR3, SAMHD1, SBNO1, SCEL, SCUBE3, SDSL, SEC24A, SELP, SEMA3G, SEMA4D, SEMA4G, SEMA5A, SERTAD4
Column: NIHMS474972-supplement-1.pdf-9-PIK3CA
Caption: we conducted extensive validation of nearly every candidate somatic mutation identified (2,751 variant calls) (**Supplementary Fig. 1**)

Genes (71): ITPRID2, PACC1, SEZ6L, SF3A3, SF3B1, SIPA1L2, SIRT6, SLC16A4, SLC22A12, SLC22A5, SLC25A2, SLC25A24, SLC37A3, SLC4A10, SLC9A4, SLC9A7, SLIT3, SMARCA2, SMARCE1, SMC1A, SMR3B, SNUPN, SNX14, SORCS1, SP100, SPATA13, SPATA7, SPEF2, SPTBN1, SRCAP, SSC4D, STAM, STOX2, STX12, SYNDIG1L, SYNE1, SYTL5, SZT2, TANC1, TANC2, TATDN2, TBC1D4, TBC1D5, TCN1, TEKT1, TEX15, TFAP2A, THAP3, THSD7A, TIGD6, TIMD4, TLK1, TLN1, TMC6, TMEM237, TNIP1, TNKS2, TNN, TNPO2, TNPO3, TNRC18, TNRC6B, TNRC6C, TOB1, TOMM40L, TP53, TPP1, TRAPPC12, TRIM36, TRIM39, TRIP10
Column: NIHMS474972-supplement-1.pdf-10-SETD2
Caption: we conducted extensive validation of nearly every candidate somatic mutation identified (2,751 variant calls) (**Supplementary Fig. 1**)

Genes (62): CFAP46, RTL4, TRPC4, TRRAP, TSPAN17, TTC21A, TTL, TTLL10, TTN, TXNIP, TYMP, UBE3B, UBL7, UCP2, UGT3A2, UHRF1, UNC79, USP1, USP22, USP29, USP31, USP35, USP38, USP50, WAPL, WARS2, WDFY2, WDFY4, WDR53, WDR87, WFDC10B, WTAP, WWC3, XKR7, ZBTB16, ZBTB45, ZFC3H1, ZFHX3, ZFP36L1, ZHX2, ZMIZ1, ZMYM2, ZNF143, ZNF16, ZNF213, ZNF217, ZNF311, ZNF35, ZNF395, ZNF445, ZNF462, ZNF507, ZNF513, ZNF524, ZNF572, ZNF630, ZNF75A, ZNF783, ZNF792, ZNF804A, ZNF844, ZZEF1
Column: NIHMS474972-supplement-1.pdf-11-TRIP13
Caption: we conducted extensive validation of nearly every candidate somatic mutation identified (2,751 variant calls) (**Supplementary Fig. 1**)

Genes (61): ACTB, ASAP2, ATM, BRCA1, BRD1, BUB1B, CALM2, CAPN6, CMTR2, CNDP2, CREBBP, CTNNB1, CYP2C19, DHODH, DIS3, DNAH5, ELAPOR2, ERCC2, FBN1, FBXW7, FGFR4, FOXK1, GABRA3, GLB1L, GNAI2, GNB4, GRIA2, GRIN2B, HRAS, IDH1, INTS4, KLHL12, LARP4B, LHFPL4, MAGI2, MASTL, MCM4, NDUFS3, NR1H3, NT5C3A, NUP50, OGA, OR11H1, PAX2, PHC2, PIK3CA, PRKG1, PTEN, RAB3GAP2, RALA, SLC9A4, SMARCA2, SMARCE1, SPTBN1, STAM, TANC1, TBC1D32, TLN1, TP53, UCP2, WDR53
Column: NIHMS474972-supplement-1.pdf-12-Hugo_Symbol
Caption: we conducted extensive validation of nearly every candidate somatic mutation identified (2,751 variant calls) (**Supplementary Fig. 1**)

Genes (71): ABCA7, ACOX2, ACTG2, ANGPT2, APC, ARHGAP44, ARHGEF15, ARID1A, ARID4B, ARID5B, ARNT2, ATCAY, AXIN1, BCOR, BTN3A2, C1orf141, CA1, CATSPERT, CEP135, CEP97, CHRNB1, CHST5, CNTNAP5, COL6A6, DHX9, ECEL1, EIF3B, ENC1, EP300, ERAP2, ERBIN, ERICH6B, ESRP1, EXOC6, FAT3, FAT4, FILIP1, FKBP9, FLACC1, GABRB1, GRM4, GSTM4, GTF3C1, HARS1, HOGA1, HOXB3, IGSF9B, IL17RD, IRAK1, ITM2B, KANSL1, KDM6A, KLHL4, KNTC1, KRTAP13-4, LMLN, MAGI1, MAGT1, MGA, MIDEAS, MPG, MPHOSPH9, MUC16, MUC4, MYB, PRR35, RORA, SLX9, TRIM39, TRPC4, ZNF143
Column: NIHMS474972-supplement-1.pdf-13-RLIM
Caption: we conducted extensive validation of nearly every candidate somatic mutation identified (2,751 variant calls) (**Supplementary Fig. 1**)

Genes (35): N4BP1, NAB2, NCAM2, NFIB, NFIX, NOTCH1, OBI1, OSR1, OTP, PHF20, POU2F3, PTPRG, PTPRH, PTPRK, RABGAP1, RLF, RTL4, RUNX1, RYR2, RYR3, SCUBE3, SELP, SF3A3, SLC22A12, SLC37A3, SMR3B, TEX15, TIGD6, TNN, TNRC18, TOB1, TXNIP, USP35, ZNF35, ZNF507
Column: NIHMS474972-supplement-1.pdf-14-MYCBP2
Caption: we conducted extensive validation of nearly every candidate somatic mutation identified (2,751 variant calls) (**Supplementary Fig. 1**)

Genes (21): AHI1, ANKRD20A1, ARL17A, CCL3L1, CKMT1A, CNTLN, CRACD, DEFB107A, FBRSL1, FRMPD2, GOLGA8F, NANOG, NFIB, PRKAR1B, SCX, SPDYE2, USP17L2, VXN, WASHC1, ZCRB1, ZNG1E
Column: NIHMS474972-supplement-1.pdf-17-Genes_in_wide_peak
Caption: we conducted extensive validation of nearly every candidate somatic mutation identified (2,751 variant calls) (**Supplementary Fig. 1**)

Genes (38): ABCA7, ACOX2, ACTB, ACTG2, ANGPT2, APC, ARHGEF15, ARID1A, ARID4B, ARID5B, ARNT2, ASAP2, ATCAY, ATM, AXIN1, BCOR, BRCA1, BRD1, BTN3A2, BUB1B, C1orf141, CA1, CALM2, CAPN6, CATSPERT, CEP135, CEP97, CHRNB1, CHST5, CNDP2, CNTNAP5, COL6A6, FLACC1, HOGA1, MIDEAS, PRR35, SLX9, TBC1D32
Column: NIHMS474972-supplement-1.pdf-18-Gene
Caption: we conducted extensive validation of nearly every candidate somatic mutation identified (2,751 variant calls) (**Supplementary Fig. 1**)

Genes (40): CMTR2, CREBBP, CTNNB1, CYP2C19, DHODH, DHX9, DIS3, DNAH5, ECEL1, EIF3B, ENC1, EP300, ERAP2, ERBIN, ERCC2, EXOC6, FAT3, FAT4, FBN1, FBXW7, FGFR4, FILIP1, FKBP9, FOXK1, GABRA3, GABRB1, GLB1L, GNAI2, GNB4, GRIA2, GRIN2B, GRM4, GSTM4, GTF3C1, HARS1, HOXB3, HRAS, IDH1, IGSF9B, IL17RD
Column: NIHMS474972-supplement-1.pdf-19-CREBBP
Caption: we conducted extensive validation of nearly every candidate somatic mutation identified (2,751 variant calls) (**Supplementary Fig. 1**)

Genes (43): ELAPOR2, INTS4, IRAK1, ITM2B, KANSL1, KLHL12, KLHL4, KNTC1, KRTAP13-4, LARP4B, LHFPL4, LMLN, MAGI1, MAGI2, MAGT1, MASTL, MCM4, MGA, MPG, MPHOSPH9, MUC16, MUC4, MYB, MYCBP2, N4BP1, NAB2, NCAM2, NDUFS3, NFIB, NFIX, NOTCH1, NR1H3, NT5C3A, NUP50, OGA, OR11H1, OSR1, OTP, PAX2, PHC2, PHF20, PIK3CA, POU2F3
Column: NIHMS474972-supplement-1.pdf-20-INTS4
Caption: we conducted extensive validation of nearly every candidate somatic mutation identified (2,751 variant calls) (**Supplementary Fig. 1**)

Genes (47): ARHGAP44, ESRP1, KDM6A, OBI1, PRKG1, PTEN, PTPRG, PTPRH, PTPRK, RAB3GAP2, RABGAP1, RALA, RLF, RLIM, RORA, RTL4, RUNX1, RYR2, RYR3, SCUBE3, SELP, SF3A3, SLC22A12, SLC37A3, SLC9A4, SMARCA2, SMARCE1, SMR3B, SPTBN1, STAM, TANC1, TEX15, TIGD6, TLN1, TNN, TNRC18, TOB1, TP53, TRIM39, TRPC4, TXNIP, UCP2, USP35, WDR53, ZNF143, ZNF35, ZNF507
Column: NIHMS474972-supplement-1.pdf-21-PRKG1
Caption: we conducted extensive validation of nearly every candidate somatic mutation identified (2,751 variant calls) (**Supplementary Fig. 1**)

Genes (16): ADAMTS20, FGFR2, GIP, HOXC4, MAN1A1, MSN, MYB, NELL2, NFIB, PIK3R1, RBMS3, RNF150, SKAP2, SLC16A7, TAX1BP1, VAV2
Column: NIHMS474972-supplement-1.pdf-25-Gene_1
Caption: we conducted extensive validation of nearly every candidate somatic mutation identified (2,751 variant calls) (**Supplementary Fig. 1**)

Genes (16): ADAMTS20, ATXN7L3B, CALCOCO1, CBFA2T2, FGFR2, GIP, KANK1, MAN1A1, MYB, NFIB, QSOX2, RBMS3, RLN2, SNX10, TAX1BP1, TTC29
Column: NIHMS474972-supplement-1.pdf-25-Gene_2
Caption: we conducted extensive validation of nearly every candidate somatic mutation identified (2,751 variant calls) (**Supplementary Fig. 1**)

Paper: PMC3708595
